Gene lists read by software from the paper's tables and supplementary files (Rummagene). Names were converted to human gene symbols, whatever the organism studied; row order is not kept.

Genes (373): ACE2, ACKR1, ACKR2, ACKR3, ADCYAP1, ADGRG5, ADGRL1, ADORA1, ADORA2B, ADORA3, ADRB2, AGT, ALOX5, ANGPT2, ANXA1, APELA, APLNR, APP, AVP, AXL, BDNF, BMP2, BMP7, BMP8B, BTC, BTLA, C3, C5, C5AR1, CADM1, CADM3, CCL11, CCL16, CCL19, CCL2, CCL21, CCL22, CCL3, CCL3L3, CCL4, CCL5, CCL7, CCL8, CCN6, CCR1, CCR10, CCR2, CCR5, CCR6, CCR7, CCRL2, CD160, CD1D, CD2, CD200, CD27, CD28, CD40, CD40LG, CD44, CD46, CD47, CD48, CD52, CD55, CD6, CD70, CD72, CD74, CD80, CD99, CDH1, CEACAM1, CEACAM6, CLEC2B, CMKLR1, CMKLR2, COL10A1, COL11A1, COL11A2, COL12A1, COL13A1, COL14A1, COL15A1, COL16A1, COL17A1, COL18A1, COL1A1, COL1A2, COL21A1, COL22A1, COL24A1, COL26A1, COL27A1, COL28A1, COL2A1, COL3A1, COL4A1, COL4A2, COL4A4, COL4A5, COL4A6, COL5A1, COL5A2, COL5A3, COL6A1, COL6A2, COL6A3, COL6A5, COL6A6, COL7A1, COL8A1, COL8A2, COL9A1, COL9A2, COL9A3, COPA, CRTAM, CSF1, CSF1R, CSF2, CSPG4, CTLA4, CX3CR1, CXADR, CXCL1, CXCL10, CXCL11, CXCL12, CXCL13, CXCL17, CXCL2, CXCL5, CXCL8, CXCR3, CXCR6, DLK1, DLL1, DLL3, DLL4, DPP4, DSC2, DSG2, EDA, EDN2, EFNA1, EFNA3, EFNA4, EFNA5, EFNB2, EGFR, EPHA1, EPHA2, EPHA3, EPHA4, EPHB1, EPHB2, EPHB3, EPHB4, EPHB6, EPOR, ERBB3, ERBB4, EREG, ESAM, F10, F11R, FAM3C, FAS, FBN1, FCER2, FCGR2A, FFAR2, FGF1, FGF10, FGF17, FGF18, FGF2, FGF5, FGF7, FGFR1, FGFR2, FGFR3, FGFR4, FLT1, FLT3, FLT4, FN1, FPR3, FZD6, FZD7, GDF11, GIP, GLRA2, GP1BA, GPR19, GPR37, GPR37L1, GRIN2A, GRIN2D, GRN, HGF, HLA-A, HLA-B, HLA-C, HLA-DPA1, HLA-DPB1, HLA-DQB2, HLA-DRB1, HLA-E, HLA-F, HLA-G, IAPP, ICAM1, ICAM2, ICAM3, ICAM4, ICOSLG, IDE, IFNG, IFNL1, IGF1, IGF2, IGFL1, IGFL2, IL13, IL15, IL1B, IL6, INHA, JAG1, JAM2, JAM3, KDR, KISS1, KIT, KLRB1, KLRG2, L1CAM, LAIR1, LAMA3, LAMC1, LAMP1, LEFTY1, LEFTY2, LGALS9, LGR4, LGR5, LILRA4, LRP5, LRP6, LTA, LTBR, MADCAM1, MDK, MERTK, MET, MIF, MMP2, MST1, NAMPT, NCAM1, NCR3, NGF, NGFR, NMU, NOTCH1, NOTCH2, NOTCH3, NOTCH4, NPPB, NPR1, NPR2, NPR3, NRG1, NRG2, NRG3, NRP1, NRP2, NTF3, NTF4, NTRK1, OMD, OXT, PDCD1, PDGFA, PDGFB, PDGFRA, PDGFRB, PECAM1, PGRMC2, PLA2G2A, PLAUR, PLD2, PLXNB1, PLXNB2, PLXNC1, PODXL, POMC, PRL, PROS1, PTGER3, PTGIR, PTHLH, PTN, PTPRC, PVR, PYY, RLN2, RSPO1, RSPO3, RSPO4, RYK, SAA1, SCGB3A1, SCT, SELE, SELL, SELP, SEMA3E, SEMA4A, SEMA7A, SIRPA, SPN, SPP1, TBXA2R, TEK, TFRC, TG, TGFB1, TGFB2, TGFB3, THBS1, THY1, TIMP1, TNC, TNF, TNFRSF10A, TNFRSF10B, TNFRSF10C, TNFRSF11B, TNFRSF13B, TNFRSF13C, TNFRSF17, TNFRSF1A, TNFRSF1B, TNFRSF8, TNFSF10, TNFSF11, TNFSF12, TNFSF13, TNFSF14, TNFSF15, TNFSF18, TNFSF4, TNFSF9, TYRO3, VCAM1, VEGFA, VGF, VIP, VTN, VWF, WNT2, WNT2B, WNT3, WNT3A, WNT4, WNT5A, WNT7A, WNT7B, XCL1, XCR1
Column: 13073_2021_922_MOESM14_ESM.xlsx-CellPhoneDB_output_molec_subtyp-Unnamed_5
Caption: 48,982 in the immunoreactive (P5) and 17,462 in the mesenchymal tumour (P6) (Additional file **14**)  Additional file 14: Table S12. CellPhoneDB output: list of interactions across the 4 molecular subtypes: subgroup analysis of 4 patients

Genes (367): ACKR1, ACKR3, ACKR4, ADCYAP1R1, ADGRE5, ADGRG5, ADGRV1, ADRB2, AGTR1, AIMP1, ALB, ALCAM, ALK, ALOX5AP, ANGPT1, ANGPT4, ANTXR1, APLN, APLNR, APP, AREG, ARF1, ASGR1, AVPR1A, AVPR2, AXL, BAG6, BDNF, BMP2, BMP3, BMP4, BMP7, BMPR1A, BST2, BTC, C3AR1, C5AR1, C5AR2, CADM1, CADM4, CCL11, CCL13, CCL14, CCL15, CCL17, CCL18, CCL19, CCL2, CCL20, CCL23, CCL26, CCL27, CCL28, CCL3, CCL3L3, CCL4, CCL4L2, CCL5, CCL7, CCL8, CCR1, CCR10, CCR2, CCR5, CCR7, CD177, CD200R1, CD209, CD22, CD226, CD24, CD244, CD274, CD34, CD38, CD40LG, CD44, CD47, CD58, CD70, CD80, CD83, CD86, CD96, CEACAM6, CELSR2, CKLF, CLCF1, CLEC2D, CLEC4M, CNR2, COLEC12, COPA, CRIPTO, CSF1, CSF1R, CSF2, CX3CL1, CXCL12, CXCL16, CXCL9, CXCR3, CXCR4, CXCR5, DAG1, DLK1, DLL3, DLL4, DPP4, DSC3, DSG2, EDA2R, EDAR, EDNRA, EFNA3, EFNA4, EFNA5, EFNB1, EFNB2, EFNB3, EGFR, ENHO, ENTPD1, EPB41L1, EPGN, EPHA1, EPHA2, EPHA3, EPHA4, EPHA7, EPHB1, EPHB2, EPHB3, EPHB4, ERBB3, ERBB4, ESAM, F11R, FAM3B, FAM3C, FAS, FASLG, FGF23, FGF5, FGF7, FGF9, FGFR1, FGFR2, FGFR3, FGFR4, FGFRL1, FLT1, FLT3LG, FLT4, FPR1, FPR2, FPR3, FZD1, FZD10, FZD2, FZD3, FZD4, FZD5, FZD8, GAL, GAS6, GDF10, GDF11, GDF3, GDF6, GDF7, GHRL, GLG1, GPI, GPR35, GPRC5B, GRN, HAVCR2, HBEGF, HEBP1, HGF, HLA-E, HRH1, ICOS, IDE, IGF1R, IGF2R, IGFLR1, IL10, IL11, IL13, IL13RA2, IL15, IL15RA, IL16, IL18, IL19, IL1B, IL1RN, IL20, IL24, IL33, IL34, IL6, IL7, INHBA, INHBB, ITGAL, JAG1, JAG2, JAM3, KDR, KIR2DL1, KIR3DL1, KIR3DL2, KISS1R, KITLG, KL, KLRC1, KLRC2, KLRF1, KLRG1, KLRK1, L1CAM, LCK, LDLR, LGR4, LGR6, LIF, LILRB1, LILRB2, LILRB4, LRP1, LSR, LTB, LTBR, MARCO, MC1R, MET, MICA, MICB, MIF, MRC1, MRC2, MS4A4A, MST1R, NAMPT, NCAM1, NCR3LG1, NETO2, NGFR, NMUR1, NOTCH1, NOTCH2, NOTCH3, NOTCH4, NPPB, NPPC, NPR2, NPR3, NPY1R, NRG1, NRG4, NTF3, NTF4, NTRK1, NTRK2, NTRK3, OGN, OSM, OXTR, P2RY6, PDCD1LG2, PDGFC, PDGFD, PDGFRA, PDGFRB, PGF, PILRA, PLAUR, PLXND1, PRL, PRLR, PSAP, PTGER4, PTH1R, PTH2R, PTN, PTPRK, PTPRR, PTPRS, PTPRZ1, RAET1E, RAET1G, RAET1L, RARRES2, RIPK1, ROR1, ROR2, RPS19, RSPO1, RSPO3, RSPO4, RXFP1, SCGB3A1, SCTR, SELE, SELL, SELPLG, SEMA3A, SEMA3C, SEMA3F, SEMA4C, SEMA4D, SEMA6D, SEMA7A, SIGLEC1, SIGLEC10, SIRPA, SIRPG, SLAMF1, SLC1A5, SLC7A1, SMO, SORL1, SORT1, SPN, TEK, TGFA, TGFB1, TGFBR3, TIGIT, TMEM219, TNF, TNFRSF10D, TNFRSF11A, TNFRSF12A, TNFRSF14, TNFRSF17, TNFRSF18, TNFRSF1A, TNFRSF1B, TNFRSF25, TNFRSF4, TNFRSF9, TNFSF10, TNFSF11, TNFSF13, TNFSF13B, TNFSF8, TNFSF9, TYRO3, ULBP2, VEGFA, VEGFB, VEGFC, VIPR1, VIPR2, WNT11, WNT3, WNT3A, WNT4, WNT5A, WNT5B, XCL1, XCL2, XPR1
Column: 13073_2021_922_MOESM14_ESM.xlsx-CellPhoneDB_output_molec_subtyp-Unnamed_6

Genes (746): AADAC, ABCA1, ABCA6, ABCA8, ABCC9, ABHD15, ABO, ACE, ACKR1, ACTG2, ACVRL1, ACY3, ADAM19, ADAMTS12, ADAMTS14, ADCY3, ADGRA2, ADRA2C, AGR2, AGT, AIF1L, AKAP19, ALDH1A2, ALDH1A3, ALOX15, AMMECR1, ANAPC4, ANGPT1, ANGPTL4, ANK3, ANKS1A, ANO1, ANXA8, ANXA8L1, ANXA9, AOX1, APCDD1, APOBEC3A, AQP5, ARAP3, ARHGEF17, ARHGEF28, ARL15, ARMC9, ARMH1, ARNT2, ASB2, ASPHD1, ASPN, ATP10B, ATP11A, ATP1A2, ATP1B2, ATP6V0D2, AVPR1A, AXIN2, BAALC, BAMBI, BANK1, BATF3, BBOX1, BCHE, BCL11A, BCL11B, BCO2, BDH1, BEX5, BICDL1, BMP4, BNC1, BTBD17, BTC, BTNL9, C11orf96, C1QTNF6, C1orf226, C20orf204, C21orf58, C5AR1, C6orf141, CA14, CA4, CACNA1A, CACNA2D3, CADM3, CALML5, CAPSL, CC2D2A, CCBE1, CCDC102B, CCDC170, CCDC78, CCL14, CCL21, CCL28, CCL3, CCL3L3, CCN4, CCNA1, CD109, CD1A, CD1E, CD207, CD28, CD79B, CDA, CDC42EP2, CDCP1, CDH16, CDK15, CDON, CDS1, CELSR1, CEP126, CFAP126, CFAP144, CFAP157, CFAP276, CFAP43, CFAP53, CFAP70, CFAP73, CFAP90, CHAF1A, CHD7, CHI3L1, CHL1, CHML, CHODL, CHST1, CILP2, CIMAP3, CIMIP1, CIMIP2B, CLDN10, CLDN15, CLEC10A, CLEC4C, CLEC4E, CLEC9A, CLGN, CLMP, CLNK, CLXN, CMTM8, CNN1, COL14A1, COL27A1, COL5A3, COL9A2, COLGALT2, COX4I2, CPA3, CPNE2, CPNE8, CRB2, CRH, CRISP3, CSF2RB, CSF3R, CSPP1, CSRNP3, CST6, CTLA4, CTSG, CTXN1, CYB5R2, CYGB, CYP27A1, CYP4B1, CYP4X1, CYRIA, DAAM2, DACH1, DCDC2, DCHS1, DEPTOR, DGKG, DGKH, DHCR7, DLC1, DLX5, DNAAF1, DNAH14, DNAH5, DNAI4, DNAJB4, DOC2B, DOCK10, DOCK5, DOCK6, DOK7, DPEP2, DPP4, DPYS, DPYSL5, DRC11, DRC3, DRC4, DRC9, DSC3, DYNC1I1, DYNC2H1, DYNLRB2, DYSF, DZIP3, EBI3, ECE2, EDN3, EEPD1, EFHD1, EFNB1, EGFLAM, ENPEP, ENPP1, ENPP2, EPB41L1, EPCIP, EPS8L1, ERBB3, ERN1, ERP27, ESM1, ETV4, EXOC3L2, EYA4, F10, F8, FABP7, FAM110C, FAM13C, FAM162B, FAM167B, FANK1, FAT1, FBXO27, FBXO44, FCGBP, FCHO1, FCRL5, FCRLA, FDXR, FGF1, FGF17, FGF7, FHIT, FHL5, FILIP1, FLRT2, FLT4, FMNL3, FNDC1, FOLR3, FOXJ1, FOXO1, FOXP3, FOXP4, FOXS1, FUT7, FYB2, FZD3, FZD4, FZD8, G0S2, GABRD, GALNT3, GAP43, GASK1B, GATA2, GATA3, GDF10, GFAP, GFOD1, GFRA1, GGT5, GINS2, GJA4, GJC1, GLDC, GPAT3, GPBAR1, GPC6, GPR162, GPR4, GPR65, GRAP2, GRB10, GRIA1, GRPEL2, GSDME, GSTM5, GUCY1A2, GUCY1B1, GZMK, H2BC21, H2BC5, HAS1, HAVCR2, HDAC4, HDC, HECW2, HELLS, HEY1, HIGD1B, HMGCS2, HOATZ, HOMER1, HOMER2, HOXA5, HOXB8, HOXB9, HOXD10, HOXD8, HPGD, HPN, HRH1, HSD17B6, HSPB2, HTR3A, ICOS, IDO1, IFT172, IGF1R, IGF2BP3, IKZF3, IL1R2, IL20RA, IL2RA, IL33R, IL3RA, IL7, IL7R, INMT, IRF4, ITGA2, ITGA8, ITLN1, ITLN2, JSRP1, KBTBD11, KCNA5, KCNJ8, KCNS3, KCTD1, KCTD5, KHDRBS3, KIF1A, KIT, KITLG, KLHDC8A, KLRC1, KLRC2, KLRF1, KLRG1, KREMEN1, KRT14, KRT17, KRT23, KRT6A, KRT81, KRT86, LACC1, LAMB3, LCN12, LEFTY2, LEPR, LGALS2, LGI1, LGI4, LGR5, LGR6, LHX9, LILRA1, LILRA2, LILRA4, LILRA5, LILRB2, LILRB3, LMO2, LMO7, LONRF2, LPL, LRATD1, LRIG1, LRP3, LRRC15, LRRC26, LRRC32, LRRC46, LRRC61, LRRIQ1, LRRN2, LRTM1, LURAP1L, LY6H, LYL1, LYNX1, LYVE1, MAG, MAGEC2, MANEA, MAP1A, MAP3K7CL, MAP7, MAPK15, MGARP, MLC1, MMP23B, MMP7, MMRN1, MNS1, MOCS1, MORN5, MOSPD1, MPPED2, MPZL2, MRC1, MROH1, MS4A1, MS4A2, MS4A8, MSI1, MSMP, MSRB3, MSX1, MSX2, MT3, MTSS1, MYBL2, MYCN, MYH11, MYO1G, MYZAP, NAT14, NAV2, NCEH1, NCK2, NCKAP5, NDST1, NEBL, NECAB3, NEGR1, NEK1, NEK5, NEK8, NETO2, NIBAN3, NID2, NKX6-1, NLRP1, NLRP3, NME5, NOL3, NOXA1, NPTX2, NR1D2, NRBP2, NRGN, NSD2, NTM, NTRK2, NTRK3, NUPR2, NXNL2, OBP2A, OBP2B, OLFM1, OLFML2A, ORC6, OSCP1, OSR2, OTX2, OVGP1, P3H3, PACC1, PACSIN1, PAEP, PAGE4, PALM3, PAPPA, PARD6G, PARM1, PAX2, PAX3, PCCA, PCDH12, PCDH17, PCP4, PCSK1, PDGFA, PDGFB, PDGFC, PDGFD, PDK1, PEAK1, PEG3, PFKFB2, PGF, PGM5, PI16, PIGM, PIK3R3, PILRA, PINK1, PITRM1, PKD2, PKP2, PKP3, PLA2G2A, PLA2G7, PLEK2, PLN, PLP1, PLPP2, PLSCR4, PODXL2, POU2F3, POU3F3, PPIL6, PPM1N, PPP1R17, PRAC1, PRAC2, PRELP, PRG4, PRKG1, PRR15, PRSS1, PRSS2, PRSS21, PRUNE2, PTCRA, PTGIR, PTHLH, PTPRZ1, PTX3, PVALB, QTMAN, RAB25, RAB27B, RAB3D, RAB6B, RAB7B, RABL2A, RABL2B, RASSF10, RBM38, RCAN1, RCAN2, REC8, REEP2, RELN, RENBP, RERGL, RFLNB, RFX3, RFX4, RGL1, RGS13, RGS3, RGS5, RHOH, RHOJ, RIC3, RIIAD1, RIPOR2, RND2, RNF150, RNPC3, ROBO3, ROPN1L, ROR1, RPS6KA2, RSAD2, RSPH1, RUBCN, S100A12, S1PR3, SCAMP5, SCN3A, SCN3B, SCNN1D, SCRG1, SCT, SCUBE2, SDK2, SELP, SEMA3A, SEMA3G, SEMA5A, SEMA6B, SEPTIN4, SERPINA5, SFRP1, SFTPD, SGCA, SGO2, SH3RF1, SHROOM4, SIDT1, SIGLEC15, SIRPG, SKAP1, SLAMF7, SLC15A4, SLC18A2, SLC22A17, SLC26A7, SLC33A2, SLC35F1, SLC37A2, SLC38A6, SLC45A3, SLC7A11, SLC7A5, SLC7A8, SLCO2B1, SMAD1, SMIM24, SMIM5, SMPD3, SMPDL3B, SNTN, SORT1, SOX11, SOX18, SOX2, SPACA9, SPAG4, SPATA18, SPEF1, SPEF2, SPIB, SPMIP6, SPOCK2, SPRR2F, SRD5A1, SRPX, SRPX2, ST6GAL2, ST6GALNAC1, ST6GALNAC5, STAB2, STAC2, STAR, STC1, STEAP1, STEAP2, STEAP4, STK33, STMN2, SUGCT, SULT1C2, SWSAP1, SYT11, SYT17, SYT8, TAGLN3, TATDN3, TBC1D24, TBX1, TBX2, TCF21, TCL1A, TEKT1, TEKT2, TENT5C, TESC, TESPA1, TFF3, TFPI2, TGFB3, TGFBR3, TGM1, THBS3, TIGAR, TIGIT, TIPE2, TLR7, TM4SF19, TM6SF1, TMEM100, TMEM190, TMEM231, TMEM260, TMEM59L, TMEM92, TMEM97, TMIGD2, TMOD1, TMPRSS4, TMSB15A, TNFAIP6, TNFRSF11A, TNFRSF11B, TNFRSF13C, TNFRSF17, TNFRSF19, TNFSF14, TNNT2, TNXB, TPSAB1, TPSB2, TPSD1, TRIL, TRPC6, TRPM4, TSGA10, TSPAN2, TSPAN5, TTLL4, TTLL7, TTYH1, UBXN10, VAC14, VAV3, VGLL3, VIPR2, VNN1, VPREB3, VTCN1, VTN, VWA1, WDFY4, WDR24, WDR86, WFS1, WIF1, WNT2, WNT5A, WNT7A, XCL1, XCL2, XCR1, XKR4, ZBTB42, ZDHHC9, ZIC1, ZMYND10, ZNF208, ZNF385D, ZNF469, ZNF486, ZNF626, ZNF683, ZNRF3
Column: 13073_2021_922_MOESM10_ESM.xlsx-List_of_TMs-Supplementary_Table_S8_List_and_distribution_of_the_809_transcriptomic_markers
Caption: 794 genes. Lastly, another 289 TMs were excluded as these were detected in > **10**  Additional file 10: Table S8. List and distribution of the 809 transcriptomic markers

Genes (242): ACKR1, ADGRG3, ADIRF, AKAP12, ANXA3, APOD, AQP1, ARHGAP18, ARHGDIB, ARL15, ART4, B3GNT7, BGN, BST2, BTNL9, C1orf54, C7, CA2, CA4, CAV1, CCL14, CCL21, CCL23, CD300LG, CD34, CD74, CD82, CD9, CDC42EP4, CHRDL1, CLDN10, CLDN5, CLEC14A, CLU, CMKLR2, COL15A1, COL4A1, COL4A2, COL8A1, COLEC12, CPE, CPM, CRHBP, CTSC, CXCL12, DEPP1, DOCK5, DUSP23, DYNC2I1, DYSF, ECM1, EDNRB, EEF1A1, EEIG1, EFEMP1, EFNA5, EFNB1, ELN, EMP3, ESM1, FABP4, FABP5, FAM162B, FBLIM1, FBLN2, FBLN5, FJX1, FLT1, FN1, GABRD, GJA5, GUCY1A1, GYPC, H3-3A, HAPLN3, HBA2, HECW2, HEY1, HLA-DPA1, HLA-DPB1, HLA-DQA1, HLA-DQA2, HLA-DQB1, HLA-DRA, HLA-DRB1, HLA-DRB5, HLA-F, HLF, HOXD9, HSPG2, HTRA1, ICAM2, IFNGR1, IGF1, IGF2, IGFBP3, IGFBP7, IL1R1, IL7, INSR, ITGA1, ITGA10, ITGA8, ITGB1, IVNS1ABP, KBTBD11, KCNE3, KCNIP1, KCTD12, KDR, LAPTM5, LBH, LCN6, LDHA, LIFR, LOX, LPCAT4, LRATD1, LTBP4, LTC4S, LYVE1, MGP, MLEC, MMRN1, MPP7, MRC1, MYO1B, MYZAP, NEURL1B, NOTCH4, NPC2, NR2F1, NTS, PARD6G, PCDH12, PCSK5, PDCD4, PDGFB, PDGFD, PDPN, PKHD1L1, PLCXD3, PLLP, PLPP3, PLVAP, POSTN, PPA1, PPP1R14A, PREX1, PRMT1, PROX1, PRSS23, PTP4A3, PTPRE, PTX3, RAB3C, RAMP3, RBP7, RCAN2, RELN, RFLNB, RGCC, RGS5, RHOB, RPL10, RPL10A, RPL11, RPL12, RPL22, RPL26, RPL28, RPL3, RPL32, RPL34, RPL35A, RPL37, RPL39, RPL41, RPL5, RPL6, RPL7, RPL7A, RPL9, RPLP0, RPLP1, RPS12, RPS14, RPS18, RPS2, RPS3, RPS3A, RPS4X, RPS6, S100A6, SCN3A, SCN3B, SCNN1B, SELP, SEMA3A, SEMA3D, SEMA3G, SERPINA5, SERPINB1, SERPINE2, SERPINH1, SLC7A5, SLCO2B1, SMOX, SOX17, SPARC, SPRY4, SRGN, SRP14, STAB2, STOM, STON2, SULF1, TBX1, TC2N, TFF3, TFPI, TGFBR3, THY1, TM4SF1, TM4SF18, TM6SF1, TMEM100, TMEM178A, TMEM88, TMEM98, TNFRSF4, TPD52L1, TPT1, TSC22D1, TSPAN2, UBE2J1, UNC5B, VIM, VWA1, VWF, WT1, ZNF385D
Column: 13073_2021_922_MOESM8_ESM.xlsx-DGE_Endothelial_cells-Unnamed_6
Caption: 50 genes that were differentially expressed by each subcluster are highlighted in Additional file **8**  Additional file 8: Table S6. Differential gene expression analysis and functional annotation of the 11 cancer and 32 stromal subclusters

Genes (374): AADAC, ABCA10, ABCA6, ABCA8, ABCA9, ACKR3, ACTA2, ACTB, ACTG1, ACTG2, ADAM12, ADAMTS12, ADAP2, ADGRF5, ADH1B, ADIRF, AEBP1, ALDH1A1, ALDH1A2, ALDH1A3, ALOX15, ANGPT2, ANGPTL4, ANTXR1, ANXA3, ANXA8, ANXA8L1, AOX1, APOC1, APOD, APOE, AQP9, ARHGAP15, ARHGDIB, ASPN, ATP5F1E, AVPR1A, BASP1, BCAM, BCHE, BGN, BICDL1, BNC1, C11orf96, C12orf75, C16orf89, C19orf33, C1QTNF3, C2, C3, CADM3, CALB2, CAPZB, CAV1, CCDC102B, CCDC3, CCL11, CCN4, CCN5, CD34, CD36, CD4, CDH11, CERCAM, CFD, CFI, CFL1, CGN, CHRDL1, CHST11, CILP2, CKB, CLDN1, CLDN15, CLEC3B, CLIC5, CLMP, CMTM3, CNN1, CNN2, COL10A1, COL11A1, COL12A1, COL16A1, COL1A1, COL1A2, COL3A1, COL4A1, COL4A2, COL5A1, COL5A2, COL6A1, COL6A2, COL6A3, COL8A1, COMP, COX4I2, COXFA4L2, CPM, CPXM1, CPXM2, CRABP2, CREB3L1, CRIP2, CRYAB, CSRP1, CSRP2, CST3, CTHRC1, CTSB, CTSK, CXADR, CXCL14, CYGB, DCBLD2, DCN, DDIT4L, DPT, DPYS, DPYSL3, DSTN, EBF1, EBF2, ECRG4, EFEMP1, EFHD1, EGFL6, EMILIN1, ENPEP, ENPP1, EPCIP, EPYC, ESAM, EZR, F10, FAH, FAM162B, FAP, FAS, FAU, FBLN2, FBLN5, FBXO32, FHL5, FLRT3, FN1, FOXS1, FSCN1, GALNT15, GAS6, GATA6, GJA4, GJB2, GJC1, GMFG, GPX3, GSN, GUCY1A2, H3-3A, HBB, HIGD1B, HOPX, HOXB2, HP, HS2ST1, HSD17B6, HSPB1, HTR1F, IER3, IFITM3, IGF1, IGF2, IGFBP2, IGFBP6, IGFBP7, IGFL2, IL18, IL1R1, IL20RA, IL32, IL33, INHBA, INMT, ISLR, ITGA1, ITGB5, ITGBL1, ITLN1, ITLN2, ITM2A, KCNA5, KCNJ8, KCNMB1, KCNS3, KIAA1217, KIF26B, KLK11, KRT8, LAMC3, LAMP5, LGALS1, LGI4, LINGO1, LMCD1, LMO7, LMOD1, LOXL1, LPL, LRRC15, LTBP2, LUM, LURAP1L, LXN, MAP3K1, MCAM, MDFI, MDK, MEST, MET, MFAP2, MFAP4, MFAP5, MFGE8, MGP, MMP11, MMP14, MMP2, MMP23B, MSLN, MST1, MT-ATP6, MT-ND1, MT-ND2, MT2A, MYH11, MYH9, MYL6, MYL9, NBL1, NDUFA12, NEURL1B, NFATC2, NKD2, NNMT, NOTCH3, NRGN, NRP2, NTRK2, NTRK3, NUAK1, OLFML2A, OSR1, P4HB, PAG1, PDGFC, PDK4, PDLIM3, PDZK1IP1, PGAM2, PGF, PI16, PIM1, PKHD1L1, PKP2, PLA2G2A, PLAC9, PLAU, PLIN2, PLN, PLPP4, PODN, PODNL1, POSTN, PPFIBP1, PPP1R14A, PRELP, PRG4, PTGER2, PTGIS, PTMA, PTP4A3, PVALB, PYCR1, RAB31, RAI14, RARRES1, RARRES2, RCSD1, RERGL, RGPD3, RGS5, RHOU, ROR1, RPL28, RPL39, RRBP1, RSPO1, RUNX1, RUNX2, S100A16, S100A4, SAT1, SBSN, SCARA5, SCEL, SDC1, SEPTIN4, SERF2, SERINC2, SERINC5, SERPINE1, SERPINF1, SERPINH1, SFRP2, SFRP4, SGCG, SGO2, SH2D3C, SLC12A8, SLC38A11, SLC39A8, SLPI, SMIM3, SMYD3, SNAP25, SNCG, SNX10, SOD2, SOD3, SORBS2, SPARC, SPP1, SRPX, SRPX2, STEAP4, STK17A, STX11, SUGCT, SULF1, SYT4, TAGLN, TCF4, TESC, TFPI, TFPI2, TGFBI, TGFBR3, TGM1, THBS2, THSD4, THY1, TINAGL1, TMEM45A, TMSB10, TNFAIP3, TNNT3, TNXB, TPM2, TPM4, TPPP3, TRPC6, TRPV2, TSC22D1, TSPAN13, UPK3B, VCAN, VEGFD, VIT, VMP1, VTN, WDR86, WNT4, WT1, ZNF469
Column: 13073_2021_922_MOESM8_ESM.xlsx-DGE_Fibroblasts-Unnamed_6

Paper: PMC8268616 (part 1 of 2)
